Paper: PMC4251948 (part 2 of 2)
Gene lists read by software from the paper's tables and supplementary files (Rummagene). Names were converted to human gene symbols, whatever the organism studied; row order is not kept.

Column: 12885_2014_5042_MOESM2_ESM.xlsx-CHP-212-Unnamed_1
Genes (1349): KRTAP3-3, GPR35, BCL6B, NKD2, HTR2B, CYP26B1, GPR65, CDNF, GALNT18, RIPOR2, SLC52A3, CDC14A, GPC6, ST8SIA2, MIS18BP1, CD300LG, PVALB, STK31, FAM221B, RHBG, PID1, TSPYL4, HAMP, IPO7, BIRC3, SNAI1, NOX4, HLA-DPA1, ZNF491, CSF2, DNAH8, CD48, MICB, LTBP4, GPR171, CD1E, KLHL6, INMT, TMEM47, UCP1, LRRC8C, HSD3B1, FGF5, CACNA1I, SARDH, EOMES, ANXA9, PEG10, NEUROG2, HOMER3, TP63, SLC7A14, IGF2R, ACP2, MCUB, EZR, DOP1B, UGT2B10, DEFB119, KRTAP4-3, DYDC2, B4GALNT1, GSTA5, KRT74, RGR, PCDH10, KCNH5, TIMP4, LALBA, APOBEC2, CORO6, GNG4, DLX1, TSTD2, ADM, ACVRL1, NNAT, STAT5A, IGFBP3, PLAAT1, CRYM, CER1, PPP2R5B, CRX, WDFY4, GAP43, PTPRC, LCE3C, NTF4, HTR5A, CKAP2, ADAMTS12, KHDRBS3, GRAP2, IL26, AGRP, THBS4, COPS2, ZNF28, WNT8A, DOK6, MGARP, TMEM132B, PDGFRA, CTNND2, PPM1J, MEPE, CNIH3, EVC2, DNER, CCN2, FGL2, C1R, DMBX1, SERPINA5, NLGN1, LDLRAD1, RASSF2, TBX15, DIO3, GIN1, ZRANB3, CUBN, CNKSR2, ATP6V1G3, PALMD, ZNF708, IQCF2, CEACAM3, FERD3L, CNTFR, FBP2, CRYBA4, DBH, P2RX5, MOCOS, FKBP5, TCIM, PLXND1, ANKRD30A, HPGD, CCDC63, RNF182, MPPED2, TTR, LILRB2, PARM1, NPTX1, IBSP, FRAS1, ADAMTS20, NKX2-3, CAPN12, PLCB1, SH3RF3, SP5, CGN, TM4SF18, AGTR1, PCDHB6, LGI2, PLEK2, ZNF415, LIN28A, CXXC5, LAIR2, POU2F2, APC2, PKN2, SHC4, ABCC8, EPHA3, DAZL, RYR2, TMC5, LTBP1, PPFIA2, FOXC1, NR3C2, USP51, HS3ST5, CFAP53, AQP1, MMP27, PLEKHH2, HSD17B1, HOXC9, EPHX2, GPR17, TPD52L1, GPX6, CCDC3, HOXB9, CACNG1, PAEP, AZU1, POU2F3, CITED4, RORB, TRIM54, POU4F1, CSF3, ATF5, ADH7, COL16A1, DNAJC14, MYC, P4HA3, MIPOL1, SERPINB8, ELL2, IL21R, SGCD, PLD3, AMMECR1L, PTPN6, GARIN4, OTUB2, PCDH8, ANGPTL1, SRCIN1, SFN, VSNL1, RFLNB, RIMS1, AFAP1L1, CATSPER1, WNT10A, MTSS1, CPLX2, TAS2R4, ABCB1, BST2, LHFPL4, RENBP, DENND2C, HEBP2, GIMAP2, NLRP12, LRRC7, FGFBP2, TMC8, PDC, ALX4, REM2, ZNF558, HSPB7, SPON2, CNN1, SULF2, NLRP4, DPEP1, PDE7B, OR1A1, SPEM1, RIT2, TEX28, NRG1, CDK6, PLEKHA6, PRSS50, TRIM6, CTNNA3, USP44, PGBD5, ITGA11, WNT4, ERC2, NRP2, WWOX, SPRY1, SPAM1, NRTN, RAB8A, MGP, CACNA1C, CD200, VIPR1, CD24, KCNIP4, EPGN, CTSO, SETD1A, PCDH19, TNFSF4, TAFA2, C6orf62, PCSK9, JHY, CHST1, RNASE2, FAM90A1, LXN, STRIP2, SDR16C5, KLK12, CDH12, TRIM22, DLG4, HUNK, REG4, FRMD5, OLFM4, TNFSF18, FAM227B, ASB12, CHL1, ADGRF1, NOL4, MIER2, LRATD2, KLC3, MBD1, TMCO5A, CDH18, HSPB3, PZP, LONRF3, TAS1R1, CHRNA1, SDR9C7, C1orf56, CASP14, ITGBL1, SH3BGRL2, SRARP, GPRC5A, C1QTNF4, CPO, CCDC81, CFHR3, TMEM26, TMEM130, ATP13A5, SORCS2, GLI3, OGDHL, ZNF385D, SLC44A5, MTUS2, MRAS, ITGB6, PTGFR, ARHGEF16, LAMP3, OPRM1, NFATC2, DCST1, RIMS3, GFPT2, EMILIN2, PTPRO, POFUT2, ST8SIA1, SLC17A3, RBM43, TFRC, CHODL, PRIM1, LTA, SEPTIN3, KIF21A, ST3GAL3, APOBEC1, CABP2, MC3R, MARCHF2, FAM221A, OR1D2, TM4SF1, USP25, EPHA1, CRB3, DYNLT2, RAET1E, UTS2B, PLCL1, GATA5, IFI44L, TRPC3, HYCC1, C11orf65, MAP1LC3A, FOXA2, PRUNE2, KLRG1, FGR, FGF20, SLC18A3, OR4D5, CDK14, ADCY4, SCN2B, MVP, ERAS, TWSG1, ZNF423, RSPH4A, CFH, PLD1, JAKMIP2, PNOC, CASZ1, OLFML3, FOXB1, IPCEF1, CTHRC1, DUSP2, MSMB, CEP43, HPSE, PAM, LGR6, GPR15, EEIG2, PCDH20, HTN3, NPAS3, DIO2, DRD1, ECHDC3, ATOH8, CELF3, NR0B1, FGF13, SOD3, MYB, RPRML, GREM2, GREM1, ATP10B, LBP, ANKRD18A, ZNF486, PRL, FBXO43, KCNB1, MEGF6, EGF, OSTF1, CD52, ARHGAP31, SPP1, SYNPR, HAPLN3, DSEL, SLC25A18, KALRN, NEDD9, PHLDA2, BTN2A1, PLXDC2, PRKG1, KCNK13, HOXA13, SYT11, ARL4C, MEFV, RRAD, CCN1, ATP2B2, BCO2, SHC3, PCDH11Y, ACTRT2, MYL10, AQP3, ZIC1, MNS1, SIGLEC9, PELI2, CTNNA2, ATP1A2, LAMB4, DOCK2, KRTAP4-6, HOXC6, TLX2, MTCP1, SLC22A8, CPT1C, SRD5A2, SAMSN1, EMP1, MECOM, CCP110, MCTP1, TNNI2, KRT28, POPDC1, CAMSAP3, DCLK2, GKN1, NHLH1, ANKRD22, GABRD, KCTD12, CRH, SLCO2A1, GDF3, AIPL1, SLC35F2, NAP1L2, PADI2, IL4R, RASIP1, KIAA1549L, HHIPL2, GLYATL2, PTGER4, HSD11B1, ARMC9, RAB3IL1, SGIP1, ETV1, ABCD2, PROCR, NPY1R, RET, FSTL5, KLHL34, ANXA2R, TCEAL7, PAX3, NKX3-1, CELF6, IL32, PIK3C2G, RCAN2, NDP, SAMD5, IL11, RUNX1, EPHA8, NOL4L, CHN2, HEATR9, ARHGEF17, ATCAY, SHISA3, SLCO1B1, CATSPERD, NDNF, PPEF1, CD226, CACNA1F, ZFYVE28, KCNJ8, DLGAP4, SYP, GSC2, LDHD, ANO1, NDRG2, PRND, CFAP68, DPPA4, CASP12, ALPK2, TLR6, MLIP, GNGT2, AGT, GREB1L, FANK1, LPCAT2, GPRIN3, CNGA1, DEPP1, STAC3, BDKRB1, GRIN3A, PPP4R4, CD9, SGK1, ADGRG6, SERPINI1, SLC45A2, APOBEC3A, DKK3, TMEM163, MAK, KRT26, SESN3, PODN, LOXHD1, BACH2, FGF17, PLCG2, ST8SIA4, MARCHF5, B3GNT7, MKRN3, SPINT2, HMOX1, SELENBP1, ASCL2, FBN1, CEBPA, SCN1B, RERG, PTGR2, GPR6, CCDC85A, CDCP1, CHRNG, GUCY2F, KIF3C, MMD2, TPM4, HOXB5, KCNMB2, KIF19, KCNG4, PAG1, SLC26A3, CLDN10, GPR158, IL37, PDLIM1, PNMA2, DUSP1, TMPRSS11B, MAPK15, TLX3, ZNF654, F9, ODAD1, SEMA3E, PLXNA4, AIF1, TRIM55, GJA10, FNDC4, HTR1E, REPS2, ACTL8, PPM1H, MAFB, PLN, MUC5B, NEB, DSCAM, GPR174, CCDC54, PCDHGB2, PLCE1, SOCS2, CFAP92, DCUN1D2, CRYBA2, WNT11, TUBA4A, CCDC42, DNAH9, PPP1R1C, KCNK1, ALDH1A3, MMP13, SAMD11, TMEM45A, FAAH2, LSR, CLXN, TLR9, WNT3A, TULP4, LDAF1, ZPBP2, RGS17, BEND6, DCN, UGT2A3, TBX1, GJC2, CAMTA1, SYTL5, SERPINA10, HLA-DPB1, LRRC43, GCSAM, H2AC8, PRTG, HSPA12B, CBLN2, DLK2, BMP10, AFAP1L2, LIF, DKK1, DNAAF5, EPHA7, SIPA1L3, LCE2C, SLC7A8, CACNG7, MYH8, VNN2, CIBAR2, IGSF21, PAMR1, DLC1, KEL, SPTBN1, CACNG5, MRAP2, PDZK1IP1, DNAI1, TEX13A, DGAT2, LYZL4, CHRND, B3GNT3, IFIT2, SYCP2L, XKR6, ARHGDIB, SAMD13, ADAMTS4, ANPEP, P3H2, TSPAN2, SULF1, KREMEN2, CCL25, RBP2, DYNC1I1, IL10, SPX, LRRC3B, SIDT1, BMP15, S100Z, NEFL, AGPAT4, KCNH8, SEMA3A, BMP7, CRLF1, HEATR5A, PLA2G7, SLC2A4, EGR2, FANCM, NELL2, MAP9, MAPK10, AHSP, ESX1, ANKRD35, NTF3, SACK1A, NAT8, RHOXF1, GRIK2, SYNJ2, PDE4B, ENTREP1, CORIN, CYRIA, ATP9A, KBTBD11, TCN2, TEX15, ZNF608, PROC, SH3GL3, SLC18A2, AVPR1A, SMAD7, HGD, SMPD3, SIX4, HSPA4L, PAGE5, DENND2A, PCDH7, ADAP1, LRP11, PRRX1, CLMN, TOM1L1, BCL6, TPTE, SYCE1, GJB4, GABRA5, KCNJ6, ELF4, GFRA2, BEND7, SLC4A8, TRPA1, ATP8B3, GADD45B, RAB11B, PTPN22, HAVCR2, AIF1L, IGFBP7, SDR42E1, GPR55, ST6GAL2, HEY1, C6orf52, TLR3, TPST1, ADORA1, APOL5, KRTAP9-3, ZCCHC12, ZNF185, LTF, INHBA, RTL9, KRT16, IL1A, TBC1D12, PDE1A, CGNL1, SYT17, CLUL1, INSL4, TGFBR3, STEAP2, AFAP1, ZNF649, FMN2, CLRN3, NEK7, IFNL1, IL17C, MAP3K7CL, TNFRSF14, SIPA1L2, ARRDC5, NSG2, POPDC3, PPBP, IQCN, CELF4, GPHN, STAU2, KRTAP13-1, FGFR3, ARMH4, C4orf17, SLIT2, KRT5, SLC46A3, FRMD4B, BEST3, ADGRG2, A4GALT, RELN, RDH8, PKIA, TMEM154, ADAMTS6, CCDC17, TESMIN, ENPP5, PCSK6, TLR4, ALDH1A1, ASPA, UGT3A2, ADCY8, ID4, CA10, CHRD, HECW1, ADGRB1, CAPN14, NPSR1, HAL, CLEC10A, KCNJ2, CXCL12, ZDHHC14, TIMP3, JCAD, ZDHHC2, FXYD6, LRRC1, SCG5, RTN4R, TENT5A, TNS3, GABRP, CST7, JAG1, PTX3, CDH2, B4GALT6, GLIS1, ST8SIA5, FRRS1L, SERAC1, PLPP2, SLC38A1, AAMDC, COLEC11, PLEKHN1, SPINK2, ACTL6B, FNIP1, BATF3, LGALS2, SLC7A7, LRIG1, ULBP1, DOC2A, RNASET2, SPATA31G1, LTBP2, CACNA2D2, MPP4, CA8, CD33, TRPS1, FOXP1, TECTB, CYP2C19, ALDH8A1, TSPAN32, SLC12A7, TAOK3, HTRA1, ELAPOR2, SIX1, DCLK1, S1PR5, NPY, CARMIL1, DKK4, LARP4, ALOX15, CYP19A1, ODAPH, VGLL3, TPM1, IGFBP1, SEMA6A, SERTAD4, STXBP5, VN1R2, CAMK1D, NHSL3, PCDHB9, CRTAC1, BNIPL, LRRC4, PDLIM2, MPC1, SCML1, MDGA1, KCNN2, RTP3, ERP27, SYN3, ZKSCAN8, RASL10A, GAD2, NHS, RARRES1, APOF, SYNGR3, ARNT2, LRRTM1, ISM1, ZNF620, LRRN3, ARHGAP9, FCGR2B, EDIL3, AMZ1, FOXL2, CCDC88C, ESR1, MMP1, EPHB3, CLSTN2, SLC15A1, ARL4D, MEDAG, DMP1, SUV39H2, MARCHF3, SCUBE1, DLX3, FAM153A, COMP, THRB, RAB3B, C1QTNF7, CNTN5, ONECUT2, CRNN, SCAI, HSPB2, PTGS2, DLX4, PTPRN2, C22orf31, TENM2, ALLC, AADAC, SMIM14, ARID3A, FAM169A, GPR18, PMEPA1, PLA2G12B, BAHCC1, PTGER2, CNTNAP2, APOL3, MATN1, SNCG, FOXE1, DTX4, ENPP2, GPR3, XYLB, RNASE4, MICA, MYO5C, LCN12, SPMIP9, SLCO4A1, LGR5, FAM163A, L1TD1, RXFP2, DNAJB6, MRAP, PLAG1, SOX4, CPXCR1, TEX26, GALNT9, FAM90A10, PTGIR, PLPP4, KIAA1614, GRIK4, CLEC3B, COLEC10, BPIFA3, HSD11B2, ZNF43, SCN9A, RPL31, CAPN10, MLLT1, CYP26A1, NTNG1, GP5, ADAMTSL1, OPRD1, F13A1, ZNF705D, SHD, VLDLR, ZNF674, ST8SIA3, KRTAP3-1, ZBTB26, CYP4X1, CCL11, KRT6A, KCNJ3, NODAL, NYNRIN, PLEKHG4, SIRPB2, IFITM1, RNF144B, RBP5, RASGRP3, UCMA, AK4, MAP7D2, ADRB2, CD40LG, RASGRP2, TBX4, ZNF835, TMEM71, ZNF718, SPOCD1, FOSB, INPP5D, TUBB2A, FNDC5, BNC2, MPIG6B, ACTG2, SELP, ZNF483, SPZ1, CLDN23, FOXO4, TM4SF4, ZNF813, GLIPR1L1, DLG3, OLFML2B, HOXC12, TCP1, HEPACAM, ECEL1, CLEC2B, SNCA, REG1B, KANK4, LDLRAD4, SLC19A3, HNF4A, KRT10, CLTRN, ANKRD6, LUZP2, PCDHB7, KNL1, CHRNA3, DEFA4, GPC3, FILIP1L, SALL1, KLK6, DHRS7C, VRTN, ABLIM2, PDYN, VPREB1, WFDC13, GATA4, C1QA, TNNT1, SULT1E1, FZD8, NOS2, PSORS1C1, LRP1B, COL8A1, KCNA3, HPR, HAS2, ZNF582, SPATA9, SPINK4, CYP4B1, DKK2, CBFA2T3, LURAP1L, PPM1A, RNASE8, WNT5A, GSTA2, CHST11, WIPI1, INSL6, LHPP, MRO, ITM2A, GABRA4, BMAL2, WDR87, ZNF676, GATA6, CXCL14, C8G, ACP5, PCDHB16, DHRS3, GPR183, PAPPA2, GUCA1B, NFE2, MYO5B, DOK7, ACTL7B, ATXN1, PNLIPRP1, PEPD, NOX3, NPY5R, H2AC7, COXFA4L3, HIPK4, COL8A2, SLC26A7, RSPO1, TFAP2C, PDZD2, WFDC2, DLL4, TEK, STC2, NQO2, KCNIP3, FILIP1, WDR88, BSND, APCDD1L, GSG1, MFAP2, IRX6, KLHL1, GRAMD2B, DHRS2, MBL2, GPC5, SHISAL1, VHLL, BARX2, ADRA1A, ABL1, TNP2, SVOPL, ART5, OTP, TPBG, PACSIN1, PPP1R15A, BTD, EYA4, RDM1, NANOS3, ARHGAP24, LHFPL6, SRGN, RGCC, ESM1, IL2RB, DNM3, IL1RAP, LRRC4C, DLX2, SLC43A2, ANTXR2, B3GNT4, CPNE8, LIPG, MEIG1, ASCL1, RRAGD, SSTR2, TTLL6, SLC20A2, FBXO40, EGR4, ZMAT4, TMEM242, SPRR1B, MICAL2, TPH1, DACH1, GALNTL5, SHH, LMTK1, KCNAB1, SAT1, TGFB2, APBA3, DMRTB1, CDH10, SPATA32, XG, MYPN, MOGAT3, MPPED1, GRIA3, CCDC146, MOGAT1, ECM2, MAMLD1, ATP8B1, BRINP2, STAC2, KCNMA1, CD34, TUBB2B, SORBS1, ADORA2A, DSC3, SATB2, CADPS2, TMC6, BANF2, CNTRL, MUC13, PLPP3, GPR45, RCN3, GPR101, LAMC3, PRPH, PCDHGC3, EHD3, MMP7, PERP, COL7A1, TEX36, SLC1A1, NOX5, RBP1, NRAP, FAM107A, TMEM92, FAM120B, GRPR, FOXD1, HAPLN1, NSG1, UBE2U, DYNC2H1, SLITRK2, FAM117B, LOXL2, RAB7B, ZNF33B, ATP2C2, TMLHE, HS6ST2, ELAVL4, ADGRE2, PARP8, BASP1, ARMC3, GAS2, MCOLN3, FN3K, TAFA5, TNFRSF11B, FYN, MUC16, QKI, HOOK1, AMOTL2, C1QTNF1, NT5E, SORT1, POU3F4, ADAM28, SERPING1, PGM5

Column: 12885_2014_5042_MOESM2_ESM.xlsx-SK-N-BE_2-Unnamed_1
Genes (768): CASP8, CGAS, ADAM22, SLC37A2, ITM2A, THADA, HCN1, PTPRK, SLC6A14, PAX8, MYRFL, MIOX, BDNF, SLC25A24, UTRN, CEACAM8, OR56B1, GIMAP4, TTN, COL4A2, AMPD1, SLC6A13, PLAC1, ADRA2A, CALHM6, NALCN, NXPH2, TRPS1, OPRK1, LSAMP, PGLYRP4, SLC27A6, PRKCG, ANKRD22, SLC6A2, CRYGN, HEPH, TNFRSF11B, POU2F2, IRF7, LMCD1, USH1G, LRRC55, RASGEF1B, TENT5D, CALCA, TMEM71, DLX5, IL12RB2, CIB4, FLVCR2, CORO6, MEST, SLC5A10, CCDC110, RBM11, GPC3, EPHB4, PRR30, LDLRAD1, ALDH8A1, PCDHGA8, KRTAP4-12, CABS1, NKX2-3, DLGAP1, HTR2A, TPRG1, HOXD11, MIA2, SPATA19, VGLL1, TNFSF12, RFTN1, NEUROG1, NAT8, FAM194C, LPP, ARHGEF17, CDH17, BMP7, IL21R, NMU, DNAJB8, REG3G, SYT6, PRSS35, IZUMO4, TARP, LTK, CDH11, TMTC2, CYP26B1, DOCK9, RAB38, STATH, IMPA2, RHOD, DEFB127, ZFX, CYB561D1, CDH12, GSC, TNFSF10, ROGDI, S1PR1, TGFBR2, MYO7B, KANK4, MCCD1, SELPLG, PCDH9, RSPO1, SLIT2, MCM9, ADH7, MGAT4C, SLC38A4, LRRC17, TGFB3, NKD2, LACRT, HAVCR2, CARTPT, CFAP61, KIF6, CFAP92, CDKN1A, NPTX2, MEIS3, AQP11, MYH6, GPR135, OTUD1, CASP5, SSH1, GNAT1, SMYD1, DOCK1, GPM6A, CDH22, CA7, EPM2A, GNG11, DTNA, DGKA, CCDC116, ARMC3, ABI3BP, MSH4, TRPM8, EFS, RAPGEF5, WDR64, PDE1A, SOSTDC1, IGFBP3, TFAP2E, DSC3, PTPRD, SOX5, EPHA5, FMO1, SPOCK1, SDK2, DLEC1, SIDT1, MPPED2, LRP2, DTX1, SPRR4, PHLDA1, SLC41A2, AHR, SLC22A15, SAMSN1, HGF, CRYGB, UCP1, JDP2, GHR, ABCC12, SLCO6A1, SYTL5, FRMPD1, PDZD2, GABRG2, C8B, SMPD3, ARR3, SLC1A4, LRRC7, VSTM2L, VASN, ST6GAL2, EGLN3, ADAMTS6, CTHRC1, RFPL1, MYO6, VMO1, XYLB, ADAMTSL5, KRT1, AADACL2, ZBP1, ADAM19, TIGIT, ANGPT1, FRMD3, TMEM100, C10orf90, SQOR, P4HA3, RYR3, NR3C2, GPRC5B, DHRS2, SYNPR, MLXIPL, CLCN4, LRRC2, NHSL1, CYTL1, SLC15A3, CA14, PPP3R2, HOXA13, OR5AK2, COL4A1, TMT1B, AKR1C4, CCER1, SPOCD1, COL2A1, KIAA1549L, PHACTR3, POU2F1, ESYT3, UTS2B, TNP1, ESM1, DMRT1, PRR15L, HOXD12, GGTLC1, TMEM45B, DNAJC6, SORCS3, MBL2, TCP11, PLCL1, STXBP5L, LRIG3, RAB37, CHRNA9, CNTNAP4, ABCG8, HSD3B1, LANCL3, INSL6, NKX2-2, FCRL2, CERS3, IL36RN, S1PR5, CCL11, COL6A2, KCNG4, DIO3, CARD14, PARP12, ZNF835, TRAF3IP2, PCDHAC1, BHLHE40, GBP1, PSG9, PITX1, TNFSF15, PLEKHH2, CCDC83, MOXD1, TMEM270, CYB5R2, F2RL1, KRTAP4-9, PLD2, BTD, DHX34, ATP2C2, CYP2A6, ACOX2, CRYBG3, PARD3B, RTP3, MISP, ZC3H11D, FBXO32, RGL3, ENPP4, ACKR3, ENPP7, LDLRAP1, EMILIN2, TJP3, CDO1, CEBPD, MID2, LMO3, DPPA3, EFNB2, TPBG, CDH15, SLAMF6, PTGER3, TG, GARIN3, MEDAG, C1QTNF6, CHST2, NUP210L, HTN3, ROPN1B, VAV3, MASP1, RIPOR2, HAS2, ADRA1A, HTR3B, TEDDM1, LGALS8, GRM8, MID1, NKX3-1, GPR65, CYP4X1, COXFA4L2, TMSB4Y, GCSAML, PRDM16, ASB9, FOLR3, SFRP4, OR13D1, TM4SF4, KRTAP3-3, CSPG4, NID2, C4orf17, TRPC7, CXCL12, LCN12, TINAGL1, CMTM8, FBLN2, PRRX2, FGF13, ELAPOR1, EMP2, ABCA1, ZNF471, PLCB3, LMO2, TLL2, NELL2, PDE6H, RELN, RFPL4B, KCNQ2, NMUR1, CRYBB1, ADRB2, RNF17, MMP27, SPTSSB, ATP2B2, MORN5, ALOX15, CD1B, DNAI7, SALL4, HBE1, PRPH2, CD52, DCLK2, VENTX, IL17RD, FLRT2, MS4A6A, KIF19, PTPRE, SEPTIN4, SKAP1, ARL4C, DKK3, DKKL1, C1orf116, KNDC1, TUBA4A, GCHFR, CDH19, FRMD6, FBXO27, ANO4, DENND2C, NTNG1, TES, SPTLC3, ULBP3, ERAP2, ABCC3, TAS2R60, SEPTIN1, SPINK4, LPL, CYP19A1, ERBB2, ATP8A2, CTCFL, PITPNM3, LRATD1, CXCR4, RAI14, KATNAL2, DSC1, SIX1, TAS2R46, WWC3, AR, ABHD12B, TAC1, TIMP3, HNF1A, MAML2, TRIM7, GDF6, WSCD2, KRTAP12-2, ANGPT2, SLC39A8, NEGR1, DRAM1, MAS1, ERBB3, DACT1, SLC32A1, DACT2, ZBTB7C, SLAMF8, TREML4, IGFBP7, TMPRSS12, PITX2, RGPD1, CCL28, HEBP1, HPSE2, CCN5, SYTL4, CCL26, GNG12, PDZD9, AGR2, IFI16, TOX2, JAML, S100A10, MEPE, RHOF, MARVELD3, C1orf105, NDNF, DOCK5, ALKAL1, MEF2C, MFAP4, LHX9, MAGEE2, TMEM117, PGR, TMEM225, DLL1, LY75, PABPC5, FLRT1, GFRA2, PSORS1C2, CIMAP1D, CXCL1, SYNPO2, IFNA2, PDGFRA, WNT7A, PLA2G4C, MLKL, SLC12A8, HSPB7, CXCL14, DMRT2, TRIM5, SPINK2, MLNR, RNF207, NCKAP5, TMEM87B, RIN3, FGL1, SACK1F, FREM1, CGB1, S100A13, LGALS2, PLOD2, NUAK1, AGT, NPPB, PROM1, TP63, NRAP, ADAMTSL3, CNN2, ALPP, DGAT2, LIN28A, TCF7L1, NPW, KLF8, UGT2B10, KCNMA1, HKDC1, ESAM, KRTAP4-3, ANKRD30A, SYCE1, FAM24A, PLD4, SRMS, PCSK1, TMEM47, POGLUT3, COL21A1, TEP1, PXDN, PDLIM3, GRIP2, ITGA2B, ELANE, INHBB, KRT38, FAM9C, TCF7L2, KLHDC1, FCRLB, USH2A, HOXB9, TRIM62, GSDMC, BMX, ZP2, CFP, ACSM1, PHF7, CPM, APOL3, GDF3, SLITRK6, SLC46A2, SCARA5, SOX30, SERPINA4, FAM221B, CMIP, SPATS1, ITM2C, COLEC12, KIAA1755, CD1C, IFNLR1, PLXNA4, TP53TG5, FMOD, EFCAB13, POU1F1, GABRB1, CASR, FOXL2, CYP39A1, INHBA, FBXL7, CFTR, ADRA1B, CASP4, CTSE, ZP1, LRIT1, B4GALT6, CDH20, MAGEC3, ZBTB10, CYGB, SLC22A9, KRT80, PCDHAC2, CMKLR1, PACSIN3, WDR49, GJA5, ARHGAP29, TMPRSS11F, OR2H2, ALPK3, APLNR, SERPINB9, ANO1, CHST11, NCAM2, NLRC4, ARG1, SPHK1, MDGA1, MYOM1, KRT75, KCNA10, NNAT, RET, EXPH5, HOXB8, INSL4, SACK1A, HHIPL2, MIA, SLC16A12, TDRD5, RXFP2, ITGA3, ELOVL7, DYNLRB2, PLCE1, CATSPERD, SEMA7A, SYNE3, PRICKLE1, SYCP2, RNF157, AQP9, SYT17, GEM, PLA2G2D, MMP13, SST, DKK4, IRS2, AIF1L, HPCA, GRIA1, ITGB6, CCDC62, CHMP1B, AGTR1, SYNDIG1, CLEC12A, NANOG, IL21, PAQR9, CD300LG, KCNJ5, KLF17, CAPN6, GPC5, TCF21, BMP15, RNASE8, SULT1B1, SLC25A31, MAOA, ABTB3, CSGALNACT1, PLPP3, LUM, GNAS, HFE, MRAP, PODNL1, SLITRK2, KCNAB1, SFRP5, CALHM5, KLHL34, ISG20, ANPEP, CRTAC1, MSN, TNFRSF1B, C1QL1, HOXA10, DDAH1, SNED1, PCSK6, ATP13A5, LRP4, DTX2, SGCZ, LPO, ADAM18, ACAP1, C2orf15, TMEM88, CLEC7A, FRMD4A, SELE, UTY, CALCRL, BTNL9, HIC1, CASP12, NXPH1, ERICH5, ACBD4, SHC2, SLC35F1, NXNL2, TEX35, TAFA5, DOP1B, ZFP36L1, SCML2, MUC2, DMGDH, CBFA2T3, MGAM, EXOC3L4, EGFL7, HLA-DOB, NEUROD4, MAP6, RGS13, FGFR2, CLIC5, MGP, DAW1, CDH6, RTTN, CYSLTR2, CABP2, REM2, HSF2BP, PNMT, CBX2, SOX2, XK, C1QL3, NEDD9, FAM209A, TMEM200A, OSBPL10, CMKLR2, PPBP, SLC9C2, WFDC11, FAM47A, ENPP1, MEGF6, CPQ, C1orf210, CCN6, JAG1, ADCY8
